Paper: PMC3861124
Gene lists read by software from the paper's tables and supplementary files (Rummagene). Names were converted to human gene symbols, whatever the organism studied; row order is not kept.

Column: pgen.1003980.s011.xlsx-Sheet1-Unnamed_3
Caption: glial swelling, axonal wrapping defect and axonal splitting in the larval PNS (Figure S3A–C, **Table S2**)  Results of the secondary screening using genes from lipid and carbohydrate metabolic pathways.(XLSX)  Click here for additional data file
Genes (14): FH CYB5R3 SOAT1 MDH2 FASN ONECUT1 HEXA CHIA GAPDH ALDOA ELOVL6 UGT2B10 PDHA1 SPTLC2
